Paper: PMC12690076
Gene lists read by software from the paper's tables and supplementary files (Rummagene). Names were converted to human gene symbols, whatever the organism studied; row order is not kept.

Column: 41531_2025_1197_MOESM1_ESM.pdf-0-Gene
Genes (9): TNFRSF1B TNFRSF1A TRAF5 TRAF1 TRAF2 CASP8 TNF NFKB2 TRADD

Column: 41531_2025_1197_MOESM1_ESM.pdf-1-Gene; 41531_2025_1197_MOESM1_ESM.pdf-2-TRAF1
Genes (7): NFKB2 NFKB1 TRAF1 TRAF2 CASP8 TNFRSF1A TRAF5
